Paper: PMC11081632
Source: Rummagene, which extracts columns of genes from supplementary tables. Genes are given as human symbols even where the study used another organism, and not in the table's order.

Column: elife-86354-supp1.docx-0-Gene
Genes (11): ACO1, ACO2, FTH1, HMOX1, HSPA9, ISCU, LIAS, OGDH, PLOD1, SLC25A28, TFR2

Column: elife-86354-supp1.docx-1-Genes
Genes (7): FBXL5, FTH1, FXN, ISCA2, NCOA4, NUBPL, SLC11A2

Column: elife-86354-supp1.docx-2-Genes
Genes (17): ACO1, ACSL4, ALOX12, ALOXE3, CS, FH, FTH1, FXN, GLS2, PTGS2, SCO2, SCP2, SIRT3, SLC25A28, TFR2, VDAC1, VDAC3
